Source: Rummagene, which extracts columns of genes from supplementary tables. Genes are given as human symbols even where the study used another organism, and not in the table's order.

Genes (7): BRCA1, ESR2, ETS2, MAP2K4, PML, TEP1, YWHAG
Column: fgene-06-00341.nxml--Surrogate_oncogene
Caption: Table **2**  Surrogate oncogenes associated with molecular subtype in breast cancer cell lines (p-value < 0.05)BRCA1ESR2ETS2MAP2K4PMLTEP1YWHAG

Genes (43): ARID1A, BCL2L1, BTG2, CCND1, CCND3, CCNE1, CDKN1A, CDKN2A, CREBBP, E2F3, EGFR, ELF3, EP300, ERBB2, ERBB3, ERCC2, FBXW7, FGFR3, FOXA1, HRAS, KLF5, MDM2, MYC, MYCL, NCOR1, NECTIN4, NFE2L2, PAIP1, PIK3CA, PPARG, PTEN, RB1, RHOA, RHOB, RXRA, SOX4, STAG2, TP53, TSC1, TXNIP, YAP1, YWHAZ, ZFP36L1
Column: Table_1.XLSX-STable1_-_BLCA-Gene
Caption: Click here for additional data file

Genes (179): ABL1, AKAP3, AKT1, APLP2, APPL1, AR, ARHGAP32, ATN1, ATP2B2, ATXN1, BCL10, BRCA1, BRF1, CASP2, CASP3, CASP8, CASP9, CBFA2T2, CBFB, CBL, CCNA1, CCNA2, CCND1, CCND2, CCND3, CDC42, CDH1, CDK2, CDK4, CDK5, CDK6, CDK9, CDKN1A, CDKN1B, CEBPB, CEBPE, CHD3, CHEK1, CHGB, CHUK, COPS5, COPS6, CREBBP, CSNK2A1, CTCF, CTNNB1, DLG1, DVL2, E2F1, E4F1, EFEMP2, EGFR, EP300, ESR1, ESR2, ETS1, ETS2, EZR, FOS, FOXA1, GAB2, GATA3, GNA13, GPS2, GRB2, GSK3B, GTF2H1, H1-2, H2BC21, HDAC3, HIPK2, HMGB1, HRAS, HSP90AA1, HSP90AB1, HTT, IRAK1, IRS1, IRS2, IRS4, JUN, KAT6B, KCNB2, LCK, MAGI2, MAP2K4, MAP3K1, MAP3K8, MAPK1, MAPK10, MAPK14, MAPK8, MAPK8IP3, MAPK9, MCM7, MDM2, MDM4, MED1, MED23, MNAT1, MNDA, MST1R, MYB, NCOA6, NCOR1, NF1, NFKBIA, NPM1, NR3C1, NUCLEOLIN, PAX5, PDGFRB, PHB1, PIK3CA, PIK3R1, PIK3R3, PIWIL1, PML, POLA1, PPM1A, PPP2CA, PRKAR2A, PRKCA, PRKDC, PRKRA, PSEN1, PTEN, PTK2, PTPN22, PTPRD, PTPRF, RAC1, RAF1, RB1, RCHY1, RPGR, RRM2, RUNX1, RUNX1T1, RUNX2, RYR2, SF3B1, SH3KBP1, SKP2, SMAD3, SMAD5, SMARCA4, SMARCB1, SP1, SP3, SRC, SRPRA, STK11, SUV39H1, SYK, TBL1X, TBL1XR1, TBP, TBX3, TEP1, TFAP2A, THRB, TLE1, TLR4, TOP2A, TP53, TSC2, TUBG1, UBB, UBE2I, USH2A, WNT7A, YAP1, YBX1, YWHAE, YWHAG, YWHAZ, ZBTB16, ZFP36L1
Column: Table_1.XLSX-STable2_-_BRCA-Gene; Table_1.XLSX-STable4_-_Subtype_BRCA-Gene
Caption: Click here for additional data file

Genes (40): ABCB1, ABCC9, ATRX, BRAF, CALCR, CARD6, CDH18, CDH9, CDX4, COL1A2, DRD5, DYNC1I1, EGFR, FGA, GABRA1, GABRB2, IDH1, IL18RAP, KEL, LUM, LZTR1, MMP13, NF1, PARD6B, PDGFRA, PIK3CA, PIK3R1, POLR1G, PTEN, QKI, RB1, RPL5, SEMA3C, SEMG1, SLC26A3, SPTA1, STAG2, TP53, TRPV6, WNT2
Column: Table_1.XLSX-STable_3-_GBM-Gene
Caption: Click here for additional data file

Genes (26): CDK1, CENPE, CHEK1, DHFR, EGFR, ELK3, ESR1, FDPS, FGFR3, HDAC9, IGF1R, IKBKB, KDR, MAP2K1, MAPK8, MDM2, MTOR, PIK3CA, PIK3CG, PIK3R3, PLK1, SRC, TOP2A, TUBB, TUBB3, TYMS
Column: Table_1.XLSX-STable5_-_Error_Rates-GeneTarget
Caption: Click here for additional data file

Paper: PMC4688377
